Paper: PMC12220951
Gene lists read by software from the paper's tables and supplementary files (Rummagene). Names were converted to human gene symbols, whatever the organism studied; row order is not kept.

Column: jciinsight-10-186747-s239.pdf-4-Gene_Symbol
Genes (43): FHOD1, OBSL1, TARBP2, NDUFA11, NHSL1, OR4K14, OTOG, MUC16, FLII, G6PC3, COL11A2, TRPM5, USP38, FCN1, MAP3K19, ABCA6, MYH7, PCDHGA2, NR3C1, TEX35, PRDM15, MYOM2, IQCH, CENPH, ARHGEF10, ABCB8, OTOF, TFEB, MAN2A2, WDR87, AGAP9, MYH4, DYSF, SMC4, TDRD12, DNAH7, PCDHGA7, CSPP1, RYR1, SYNE1, WDR17, DNTTIP2, URM1

Column: jciinsight-10-186747-s239.pdf-5-ACE
Genes (46): TBC1D4, C2CD3, PPT2, FARP2, KIF24, RNH1, ALK, UGGT2, WFS1, ATF7IP2, ZNF724, FBLN2, TRANK1, FNDC7, SCNN1D, DEMA1, MICAL3, UBXN6, CFI, SELP, SDR42E2, MXD3, CAPN12, HYDIN, FZD6, ATM, MPDZ, CADPS, RAET1L, MED25, RALBP1, DAB2IP, NEK9, HEATR5A, RASSF3, GOLGA8H, HBS1L, CFAP65, RAET1E, GPR151, WWOX, LSM11, MUCL3, MEGF11, KIR2DL3, MAP4K1

Column: jciinsight-10-186747-s239.pdf-6-DST
Genes (49): ZNF717, L1TD1, SLC75A1, GARNL3, MEF2A, PHLPP2, NRROS, PRKD1, SLC26A2, ZNF862, PTPRN, ADRA2A, IL17RC, SLTM, ALG12, ADAP1, RNF213, UBE4A, SSX2IP, SNTB1, ANKRD31, RASSF7, NEB, ABI3BP, SSTR5, TTC19, TENT5A, PTPN13, ATP10A, LAMA1, IL31RA, ZBED4, EIF4ENIF1, LILRB2, CRYBG3, N4BP2L2, TOM1, ALPK3, IL17REL, HSPB9, LIMK2, SARS2, FAM161A, NPHP3, PKN3, CLCA4, PAN2, MROH8, MYH15

Column: jciinsight-10-186747-s239.pdf-8-Gene_Symbol
Genes (43): KIR2DL3, WDR87, ABCB8, TFEB, PCDHGA7, TDRD12, IQCH, PRDM15, CARD14, CENPH, WDR17, DNTTIP2, SDR42E2, ALK, NR3C1, TARBP2, URM1, RALBP1, SMC4, COL11A2, CSPP1, CFAP65, MYH4, PPT2, FLII, PCDHGA2, TEX35, MED25, LSM11, FHOD1, G6PC3, SCNN1D, SYNE1, MUC16, AGAP9, SELP, IL17REL, WFS1, MEGF11, RYR1, OTOF, USP38, OBSL1

Column: jciinsight-10-186747-s239.pdf-9-MAN2A2
Genes (47): KIF24, HEATR5A, FNDC7, TBC1D4, LIMK2, ADAP1, RAET1L, CLCA4, NDUFA11, ANKRD31, LILRB2, DST, OR4K14, RASSF3, ZNF724, MAP4K1, PRKD1, CAPN12, FBLN2, EIF4ENIF1, NEK9, DEMA1, UGGT2, IL17RC, HYDIN, RNH1, ADRA2A, PAN2, FAM161A, FCN1, ABCA6, GARNL3, MROH8, LAMA1, TRPM5, MICAL3, ACE, TENT5A, DYSF, OTOG, NRROS, ARHGEF10, CADPS, N4BP2L2, MAP3K19, MYOM2, NHSL1

Column: jciinsight-10-186747-s239.pdf-10-WWOX
Genes (46): MYH15, FZD6, SLC75A1, MPDZ, GPR151, SSTR5, TRANK1, RASSF7, OR4N5, FARP2, ALPK3, C2CD3, UBE4A, RAET1E, PTPRN, ATP10A, SNTB1, MEF2A, MUCL3, ZBED4, SLC26A2, SARS2, ATM, ZNF862, CRYBG3, SSX2IP, TOM1, L1TD1, HBS1L, ATF7IP2, MEFV, HSPB9, ALG12, RNF213, SLTM, DAB2IP, DNAH7, NEB, UBXN6, ABI3BP, MXD3, GOLGA8H, FAAH2, IL31RA, PTPN13, CFI

Column: jciinsight-10-186747-s239.pdf-11-NPHP3
Genes (5): MYH7, TTC19, ZNF717, PKN3, PHLPP2

Column: jciinsight-10-186747-s239.pdf-12-Gene_Symbol
Genes (41): MEGF11, WDR17, CFAP65, COL11A2, SMC4, TDRD12, CARD14, OTOG, OBSL1, OR4N5, IL31RA, HYDIN, MYH4, TARBP2, MAP4K1, ATF7IP2, IQCH, PKN3, ATP10A, MYH15, ALG12, FARP2, MPDZ, FBLN2, TRANK1, ZNF717, ALK, ARHGEF10, CLCA4, FCN1, UGGT2, ATM, MICAL3, MAP3K19, CENPH, WDR87, HSPB9, MEF2A, G6PC3, OR4K14, ACE

Column: jciinsight-10-186747-s239.pdf-13-FHOD1
Genes (49): PTPRN, HBS1L, FNDC7, SSTR5, FZD6, ANKRD31, WWOX, GPR151, CAPN12, RNH1, DAB2IP, ABCA6, ADAP1, NR3C1, CFI, KIF24, MAN2A2, MYOM2, SDR42E2, SLC75A1, PRKD1, TTC19, C2CD3, PPT2, SLTM, NEK9, ZBED4, RAET1E, FLII, DYSF, CSPP1, NHSL1, ZNF724, SELP, ADRA2A, LIMK2, LAMA1, MUC16, SLC26A2, DEMA1, SYNE1, PHLPP2, MXD3, RYR1, PTPN13, RASSF3, GARNL3, PCDHGA2, FAAH2

Column: jciinsight-10-186747-s239.pdf-14-ABI3BP
Genes (49): MROH8, KIR2DL3, RASSF7, DNAH7, IL17RC, SCNN1D, MYH7, OTOF, PRDM15, SNTB1, WFS1, MEFV, IL17REL, EIF4ENIF1, TOM1, N4BP2L2, LSM11, DNTTIP2, AGAP9, L1TD1, ALPK3, NEB, CRYBG3, UBXN6, FAM161A, HEATR5A, NRROS, NDUFA11, TEX35, PAN2, USP38, RNF213, CADPS, TRPM5, MUCL3, SSX2IP, LILRB2, TBC1D4, DST, URM1, PCDHGA7, GOLGA8H, NPHP3, UBE4A, TENT5A, RAET1L, ZNF862, RALBP1, MED25

Column: jciinsight-10-186747-s239.pdf-16-Gene_Symbol
Genes (39): SCNN1D, SMC4, NR3C1, G6PC3, MEGF11, DNTTIP2, URM1, WDR87, MYH7, SLC75A1, ADRA2A, ABCB8, OBSL1, MROH8, MED25, TENT5A, FHOD1, TEX35, DAB2IP, SYNE1, CSPP1, MICAL3, TBC1D4, OTOG, PCDHGA7, FAAH2, MAP3K19, MUC16, MYH4, LAMA1, ARHGEF10, ALK, COL11A2, TFEB, FBLN2, UGGT2, NHSL1, PRKD1, CFAP65

Column: jciinsight-10-186747-s239.pdf-17-FNDC7
Genes (41): SDR42E2, PTPRN, GARNL3, DYSF, GOLGA8H, PRDM15, MYH15, ZBED4, TDRD12, DEMA1, CAPN12, NRROS, KIF24, SARS2, WDR17, CARD14, ATF7IP2, IQCH, MAN2A2, FLII, PCDHGA2, CENPH, NEK9, WWOX, SELP, ATP10A, SLC26A2, TTC19, OR4K14, ABCA6, PKN3, IL31RA, MUCL3, LILRB2, USP38, CADPS, HSPB9, FCN1, C2CD3, RYR1, RALBP1

Column: jciinsight-10-186747-s239.pdf-18-PAN2
Genes (43): ADAP1, HYDIN, GPR151, KIR2DL3, NDUFA11, CLCA4, RASSF3, MXD3, IL17RC, UBE4A, CFI, RNH1, ZNF717, CRYBG3, HBS1L, IL17REL, RAET1E, LSM11, UBXN6, N4BP2L2, TRANK1, WFS1, ALG12, ALPK3, HEATR5A, OR4N5, PTPN13, ATM, ABI3BP, ACE, TOM1, MAP4K1, NPHP3, TARBP2, FARP2, MPDZ, MEF2A, ZNF724, LIMK2, L1TD1, MEFV, TRPM5, ANKRD31

Column: jciinsight-10-186747-s239.pdf-19-ZNF862
Genes (18): FAM161A, OTOF, AGAP9, SNTB1, FZD6, PHLPP2, MYOM2, DST, EIF4ENIF1, NEB, SSX2IP, SSTR5, SLTM, PPT2, RAET1L, RASSF7, DNAH7, RNF213

Column: jciinsight-10-186747-s241.xlsx-Fig_1F-Unnamed_0
Genes (5): URM1, TEX35, CFAP65, SMC4, G6PC3
